Paper: PMC9903700 (part 3 of 4)
Source: Rummagene, which extracts columns of genes from supplementary tables. Genes are given as human symbols even where the study used another organism, and not in the table's order.

Column: mmc4.xlsx-Singletons-gene
Caption: cell classes based on canonical markers40, 41, 42, 43 (Figure 1D; Tables S4 and **S5**)  Table S5. Subpopulation-specific markers identified by differential expression gene analysis, related to Figure 1Differentially expressed genes were used as markers for each cluster to assist in cell classification. The expression of each cluster was contrasted against the expression of all other cells, and DE genes were identified using a likelihood-ratio test, as implemented via the “bimod” function in Seurat
Genes (232): ACAT2 ACTB ANXA2 APLP1 ARL6IP1 ARPC5 ATP5F1E ATP6V0B ATP6V1B1 BASP1 BEX3 BIRC5 CALM1 CALM2 CALM3 CCN2 CCNB1 CCNB2 CCND1 CCNI CDC20 CDC42 CDCA7L CDK1 CENPF CFL1 CKS1B CKS2 CLU COX6A1 COX7A2 COX8A CRABP1 CRMP1 CXADR CYCS CYP1B1 DAPL1 DCTN3 DCX DDX5 DKK3 DNAJB6 DSTN DYNLL1 DYNLT1 EEF1A1 EIF3E EIF4G2 ELAVL2 ELAVL3 ELAVL4 ENO2 FABP7 FDFT1 FEZ1 FTH1 FXYD6 GABARAPL2 GAP43 GDI1 GNG3 H2AZ1 H3-3B H4C3 HDAC2 HES1 HES6 HMGB1 HMGB3 HMGCS1 HSPA8 IDI1 IFITM2 IFITM3 IGFBP5 IMPDH2 INA ISL1 JPT1 KLC1 KPNA2 LGALS1 LMAN1 MAB21L1 MAP1B MAP1LC3A MAP1LC3B MAP2 MARCKS MARCKSL1 MDK MEST MGARP MGST3 MLLT11 MORF4L2 MSMO1 NEFM NEUROD1 NFIA NFIB NICOL1 NMD3 NNAT NREP NSG1 NUDT4 NUSAP1 PAFAH1B3 PCBP4 PCP4 PCSK1N PEG10 PFDN2 PLEKHA1 PRDX5 PRPH PRSS23 PSMA7 PTH2 PTMS PTN PTTG1 RAB3A RACK1 RORB RPL10A RPL11 RPL12 RPL13 RPL13A RPL17 RPL18 RPL18A RPL21 RPL22 RPL23 RPL26 RPL27A RPL28 RPL29 RPL3 RPL30 RPL31 RPL32 RPL34 RPL35A RPL36 RPL36A RPL37 RPL39 RPL4 RPL41 RPL5 RPL6 RPL7 RPL7A RPL8 RPL9 RPLP0 RPLP1 RPS10 RPS12 RPS14 RPS15 RPS15A RPS18 RPS19 RPS2 RPS20 RPS23 RPS24 RPS25 RPS27A RPS3 RPS3A RPS4X RPS4Y1 RPS5 RPS6 RPS7 RPS8 RPS9 RPSA RTN1 RTN3 SARAF SCG3 SFRP2 SH3BGRL3 SIX6 SLC2A1 SNCA SNCG SOX11 SOX4 SPP1 SQLE STMN1 STMN2 STMN4 SYT4 TAGLN3 TBCB TERF2IP TMEM14A TMSB10 TMSB15A TMSB4X TOP2A TPM1 TTC3 TTR TUBA1A TUBA1B TUBB TUBB2A TUBB2B TUBB4B UBC UBE2C UCHL1 UQCRQ VAMP2 YBX1 YWHAE YWHAH YWHAQ YWHAZ ZFP36L1 ZNF428

Column: mmc4.xlsx-RGC1-gene
Genes (311): ACAT2 ACOT7 ACTB ACTG1 ACTR10 ANK2 ANP32E AP1S2 AP2M1 APLP1 APOE ARPC5 ATP1A3 ATP1B1 ATP6V0B ATP6V1G1 ATP6V1G2 B2M BASP1 BEX1 BEX2 BIRC5 C14orf132 CADM1 CALD1 CALM2 CARD19 CASP3 CCDC34 CCN2 CCNA2 CCNB1 CCNB2 CCND1 CCNI CD200 CD99 CDC20 CDC42 CDK1 CDKN2D CELF4 CENPF CENPH CFL1 CHRNA3 CKB CKS1B CKS2 CLDN5 CNN3 CNTN2 COX6A1 COX7A2 CPE CRABP1 CRIP2 CRMP1 CXADR CXCR4 DAAM1 DAPL1 DBN1 DCTN2 DCX DDAH2 DEK DLK1 DNAJB6 DNER DPYSL2 DPYSL3 DPYSL4 DUSP4 DYNC1H1 DYNC1I2 DYNC1LI1 DYNLRB1 DYNLT1 DYNLT3 EBF1 EEF1D EIF4G2 ELAVL2 ELAVL3 ELAVL4 ENO2 EPB41 EPS8L1 ETFB FABP7 FNBP1L FSCN1 FXYD6 GABARAPL2 GAP43 GDAP1L1 GDI1 GET1 GLO1 GLRX GNG3 GPC2 GSTP1 H2AZ1 H2AZ2 H4C3 HCFC1R1 HERPUD1 HES1 HES4 HES6 HMGA1 HMGB1 HMGB2 HMGCS1 HMGN2 HMGN3 HSBP1 HSP90B1 HSPB1 ID3 IFITM2 IFITM3 IGFBP5 INA ISL1 JPT1 KIF5C KLC1 KLF7 KLHL35 KPNA2 L1CAM LGALS1 LSM5 MAB21L2 MAD2L1 MAP1B MAP1LC3A MAP1LC3B MAP2 MAP4 MAPT MARCKS MARCKSL1 MDK MEST MGST3 MINDY2 MLLT11 MYL6 NAGK NAP1L1 NEFM NFIB NHLH2 NICOL1 NKAIN4 NPC2 NPM1 NREP NRN1 NSG1 NUSAP1 OCIAD2 OLFM1 OSTC PABPC1 PAFAH1B3 PAX6 PCBP4 PCLAF PCMT1 PCNA PCSK1N PDIA6 PGM2L1 PHYHIPL PIP4P2 PODXL2 POU2F2 POU4F2 POU6F2 PPP1R1A PRDX5 PRDX6 PRPH PTMS PTN PTTG1 RAB2A RAB31 RAB3A RAB6A RANBP1 RBFOX2 RBP1 RGS10 RPA3 RPL10A RPL12 RPL13 RPL21 RPL26 RPL27A RPL3 RPL30 RPL31 RPL34 RPL36 RPL36A RPL39 RPL41 RPL7 RPL8 RPLP0 RPLP1 RPS10 RPS12 RPS14 RPS15 RPS15A RPS18 RPS19 RPS2 RPS20 RPS24 RPS25 RPS27 RPS27A RPS27L RPS3A RPS4X RPS6 RPS7 RPS9 RPSA RTN1 RTN4 RUFY3 SARAF SAT1 SCG3 SCG5 SEC11C SERPINH1 SEZ6L2 SFRP2 SH3BGRL3 SIX3 SLC17A6 SLC18A2 SMC4 SNAP25 SNCA SNCG SNRPB SOX11 SOX2 SOX4 SPARC STMN1 STMN2 STMN3 STMN4 STX7 SVBP SYT1 SYT4 TAGLN2 TAGLN3 TBCB TCEAL7 TERF2IP TIMP1 TLCD3B TMEM123 TMEM14A TMSB10 TOP2A TPBG TPD52 TPM1 TPM2 TRAPPC1 TRIM36 TSPAN7 TTC3 TTR TTYH1 TUBA1A TUBA1B TUBB TUBB2A TUBB2B TYMS UBC UBE2C UBE2D1 UCHL1 VAMP2 VDAC3 VIM YWHAB YWHAG YWHAH YWHAQ ZC2HC1A ZFP36L1 ZNF428

Column: mmc4.xlsx-RPC1-gene
Genes (304): ACTL6A ANP32B ANP32E ANXA2 APLP1 ARHGAP11A ARL6IP1 ASPM ATP6V0B ATP6V1F ATP6V1G1 AURKA AURKB BANF1 BASP1 BCL2L12 BEX2 BIRC5 BORA BUB1 BUB1B BUB3 CBX5 CCDC34 CCNA2 CCNB1 CCNB2 CDC20 CDC25C CDC42 CDCA2 CDCA3 CDCA4 CDCA8 CDK1 CDKN3 CENPA CENPE CENPF CENPH CENPK CENPM CENPN CENPU CENPV CENPW CEP70 CIP2A CKAP2 CKAP2L CKAP5 CKB CKS1B CKS2 CNIH4 COX7A2 CPE CRMP1 CSE1L CXADR DBF4 DCX DCXR DDX39A DEK DEPDC1 DEPDC1B DLGAP5 DNAJC9 DTYMK DYNLL1 ECT2 EEF1D EIF1 EIF4A2 ELAVL1 ELAVL2 ELAVL4 EMC9 ENO2 ERH ETFB EXOSC8 EZH2 FBXO5 FGFBP3 FTH1 FTL FUS GABARAPL2 GAP43 GDI1 GLO1 GMNN GNG3 GNG5 GPM6A GPSM2 GTSE1 H1-10 H2AX H2AZ1 H2AZ2 H3-3B H4C3 HES4 HJURP HMGA1 HMGA2 HMGB1 HMGB2 HMGB3 HMGN1 HMGN2 HMGN3 HMMR HNRNPA1 HNRNPA2B1 HNRNPA3 HNRNPD HNRNPDL HNRNPH3 HNRNPM HNRNPR HNRNPU HSP90AA1 HSP90B1 ILF2 INA ISL1 ITGB3BP JPT1 KIF11 KIF15 KIF18A KIF20A KIF20B KIF22 KIF23 KIF2C KIF4A KIFC1 KLC1 KNL1 KNSTRN KPNA2 LBR LMNB1 LSM3 LSM4 LSM5 MAD2L1 MAD2L2 MAP1B MAP1LC3A MAP1LC3B MCM7 MDK MELK MIS18A MIS18BP1 MKI67 MLLT11 MND1 MRPL51 MXD3 MZT1 NAP1L1 NASP NCAPG NDC80 NEFM NEK2 NICOL1 NMU NONO NREP NSG1 NUCKS1 NUCLEOLIN NUDCD2 NUDT1 NUF2 NUP37 NUSAP1 OCIAD2 ODF2 OIP5 ORC6 PARP1 PBK PCBP4 PCLAF PCNA PCP4 PCSK1N PHGDH PIF1 PIMREG PLD3 PLK1 PPIA PPP1CC PRC1 PRDX5 PRDX6 PRPH PSAT1 PSIP1 PSME2 PSRC1 PTGES3 PTTG1 RAB3A RACGAP1 RAD21 RAD51AP1 RAN RANBP1 RARRES2 RBMX RBP1 RGS16 RHEB RHNO1 RNASEH2A RNF26 RPA3 RRM1 RRM2 RTKN2 RTN1 SACK1D SAE1 SARAF SCG3 SERBP1 SEZ6L2 SFPQ SFRP2 SGO1 SGO2 SH3BGRL3 SIVA1 SKA2 SKA3 SMC2 SMC3 SMC4 SNCA SNCG SNRPB SNRPD1 SNRPE SNRPF SOX11 SOX2 SOX4 SPC24 SPC25 SRSF2 SRSF3 SRSF7 SSR4 STMN2 STMN4 SYT1 SYT4 TACC3 TAGLN3 TERF2IP TMEM106C TMPO TMSB10 TMSB15A TOP2A TPX2 TRIM59 TROAP TTC3 TTK TTR TTYH1 TUBA1A TUBA1B TUBA1C TUBB TUBB2A TUBB2B TUBB4B TUBB6 TYMS UBB UBE2C UBE2S UBE2T UCHL1 USP1 VAMP2 VIM VRK1 XRCC6 ZFP36L1 ZWINT

Column: mmc4.xlsx-RPC2-gene
Genes (96): ANXA2 ARL6IP1 ATP6V0B CALM2 CCN2 COTL1 CRABP1 CRABP2 CRMP1 DAPL1 DCX EFNB1 ELAVL2 EMX2 ETFB FABP5 FABP7 FGFBP3 FTL GAP43 GNG3 GPM6B H3-3B HES6 HMGA2 HMGB1 HMGCS1 HMGN2 HMGN3 ID4 IDI1 INA ISL1 KLC1 KPNA2 LGALS1 LIX1 LMAN1 MAB21L1 MASP1 MDK MGARP MLLT11 MSMO1 NEFM NEUROD1 NFIA NFIB NSG1 PAX6 PCBP4 PCLAF PCP4 PCSK1N PEA15 PHGDH PLEKHA1 PRPH PTN RAB3A RBP1 RGS16 RORB RPS27L RTN1 SCG3 SFRP1 SFRP2 SH3BGRL3 SIX6 SNCA SNCG SOX2 SOX3 SOX4 SPP1 SQLE STMN1 STMN2 STMN4 SYNE2 SYT1 SYT4 TAGLN2 TAGLN3 TERF2IP TMSB10 TMSB4X TPI1 TPM2 TRH TTR TTYH1 TUBB4B UBE2C VIM

Column: mmc4.xlsx-RPC3-gene
Genes (69): ANXA2 BIRC5 CCN2 CCNB1 CCNB2 CDC20 CDK1 CENPF CKB CKS1B CKS2 CLIC1 CLU CRABP1 CRABP2 DAPL1 DLK1 EEF1A1 FABP7 GNG5 GSTP1 H3-3B H4C3 HES6 HMGB2 HNRNPA1 IFITM3 IGFBP5 KPNA2 LGALS1 MAD2L1 MDK MT1X NME4 NNAT NUSAP1 PCLAF PTN PTTG1 RACK1 RBP1 RPL10A RPL12 RPL7A RPLP1 RPS10 RPS12 RPS2 RPS3 RPS4X RPS6 RPS7 RPS9 RPSA SFRP2 SOX4 SPARC TERF2IP TOP2A TPM1 TPM2 TRH TTR TTYH1 TUBA1B TUBB4B UBE2C VAMP2 VIM

Column: mmc4.xlsx-RPC4-gene
Genes (253): ACTA2 ACTB ACTG2 ACTN1 AKAP12 ANP32B ANXA1 ANXA2 ANXA5 ANXA6 AP2S1 APLP1 APOE APRT ARL6IP1 ARPC1B ARPC2 ARPC5 B2M BEX1 BGN BST2 CALD1 CALM2 CALR CALU CAP1 CCL2 CCN1 CCN2 CCNI CD164 CD59 CD63 CD99 CDH6 CKB CLIC1 CNN2 CNN3 COL11A1 COL1A1 COL1A2 COL2A1 COL3A1 COL4A1 COL4A2 COL5A2 COL9A3 COTL1 CRABP1 CRABP2 CRMP1 CRYAA CST3 CTSC CTSD CXADR CXCR4 DAAM1 DAPL1 DCN DCX DLK1 DSTN EEF1B2 EEF1D EIF4EBP1 EIF5A ELAVL2 ELAVL3 ELAVL4 EMP3 ENO2 ETFB FABP7 FBLN1 FKBP10 FN1 FRZB FSTL1 FTL GAP43 GNG3 GNG5 GPC3 GPM6A GPX8 GRN GSN GSTO1 GSTP1 GYPC H3-3B HES6 HMGA1 HMGA2 HSP90B1 HSPA5 HSPB1 ID1 ID3 IFITM2 IFITM3 IGF2 IGFBP3 IGFBP5 IGFBP7 INA ITGB1 ITM2C JPT1 KDELR2 KLC1 KRT18 KRT8 LAPTM4A LGALS1 LIMCH1 LITAF LMNA LUM MAB21L1 MAP1B MARCKSL1 MDFI MDK MFAP2 MFAP4 MGP MGST1 MLLT11 MMP2 MT2A MTHFD2 MYDGF MYL12A MYL12B MYL6 MYL9 NEFM NEUROD1 NICOL1 NME4 NNAT NPC2 NPM1 NSG1 NUPR1 OST4 OSTC P4HB PAFAH1B3 PAX6 PCBP4 PCOLCE PCSK1N PDIA3 PDIA4 PDIA6 PDLIM7 PFN1 PGK1 PHGDH PHYHIPL PLAT PLEKHA1 PLK2 PLP1 PLS3 PMP22 POSTN PPIB PPIC PRDX6 PRPH PSAT1 PTN RAB13 RAB34 RAB3A RBM3 RBP1 REXO2 RGS16 RGS5 RHOA RHOC RORB RPL23A RPL41 RPLP1 RPS18 RPS2 RTN1 RTN3 RTN4 S100A10 S100A11 S100A13 S100A6 S100B SCG3 SDC2 SEC61B SELENOM SERF2 SERPINE2 SERPINH1 SLC25A6 SMS SNAI2 SNCG SOX11 SOX4 SPARC SSR2 SSR3 STMN1 STMN2 STMN4 SYT1 SYT4 TAGLN TAGLN3 TCEAL9 TERF2IP TGFBI TIMP1 TMED9 TMEM88 TMSB15A TNFRSF12A TOP2A TPM1 TPM2 TPM4 TPT1 TRH TTC3 TTR TUBA1A TUBB2A TUBB2B TUBB6 UBE2C VAMP2 VCAN VIM WDR1 WLS WSB1 ZNF428

Column: mmc4.xlsx-RPC5-gene
Genes (132): AKR7A2 ANP32E ANXA2 ASCL1 BIRC5 CARHSP1 CCDC34 CCN2 CCNB2 CCND1 CDK1 CENPF CENPU CENPV CKB CKS1B CKS2 COTL1 CRABP2 CXADR CXCR4 DBI DDX5 DEK DLL1 DLL3 DSTN ENO2 ENY2 FABP7 FEZ1 FTL GADD45A GADD45G GAP43 GLUL GNG3 GNG5 GYG1 H2AZ1 H2AZ2 H3-3A H3-3B H4C3 HES6 HMGB1 HMGB2 HMGB3 HMGN2 HNRNPA1 HNRNPA2B1 HNRNPH3 HSP90AA1 HSPB1 IDH2 IFITM3 IVNS1ABP LGALS1 LIMD2 MAD2L1 MAP1LC3A MDK MEST MFAP4 MGST3 MLLT11 MSI1 MT1X MT2A MYL6 NAP1L1 NDUFA6 NEFM NEUROD1 NEUROG1 NICOL1 NSG1 NUSAP1 PAFAH1B3 PCSK1N PFN2 PHLDA1 PLEKHA1 PRPH PSIP1 PTMA PTN PTTG1 RAB3A RBMX RBP1 RCN2 RGS16 RORB RPS27L RRM2 RTN1 SFRP2 SH3BGRL3 SHD SLF1 SMC4 SNCA SNCG SNRPB SOX11 SPARC SRSF3 STMN2 STMN4 SYT4 TFDP2 TMEM14A TMSB15A TOP2A TPM1 TRH TTC14 TTR TUBA1A TUBA1B TUBB2A TYMS UBB UBE2C UBE2S UBE2T UCHL1 USP1 VAMP2 VSX1 VXN

Column: mmc4.xlsx-RPC6-gene
Genes (138): ANXA2 APLP1 ARID4A ATAT1 B2M BIRC5 BLCAP CALD1 CCN2 CCNB1 CCNB2 CCNG1 CD99 CDC20 CDC42 CDK1 CELF4 CENPF CFL1 CKB CKS1B CKS2 CLIC1 CLU COX7A2 CRABP1 CRABP2 CRMP1 CXADR DAPL1 DCX DLX2 DLX5 EEF1D FABP7 FEZ1 FXYD6 GAD2 GNG5 GPM6A GSTA4 GSTP1 H2AZ1 H4C3 HES4 HMGB2 HMGN3 HSP90B1 HSPB1 ID3 IFITM2 IFITM3 IGFBP5 JPT1 KPNA2 LGALS1 MAD2L1 MAP1B MAP2 MARCKSL1 MDK MEIS2 MLLT11 MPPED2 NICOL1 NNAT NPC2 NPM1 NREP NSG2 NUSAP1 OSTC PAFAH1B3 PBX3 PCLAF PCSK1N PEG10 PRDX6 PRPH PTN PTTG1 RACK1 RCN1 RPL10A RPL12 RPL13 RPL26 RPL3 RPL41 RPL5 RPL7A RPL8 RPLP0 RPLP1 RPS12 RPS18 RPS2 RPS20 RPS23 RPS3 RPS6 RPS7 RPS8 RTN1 SFRP2 SNCG SOX11 SOX2 SOX4 SPARC STMN1 STMN2 STMN4 TAC1 TAGLN2 TAGLN3 TERF2IP TIMP1 TMSB10 TOP2A TPM1 TPM2 TRH TTC3 TTR TTYH1 TUBA1A TUBA1B TUBB2A TUBB2B TUBB4B TYMS UBE2C VAMP2 VIM YWHAQ ZFP36L1 ZNF428

Column: mmc4.xlsx-RPC7-gene
Genes (275): ABRACL ACTB ANP32B ANP32E ANXA2 ANXA5 APLP1 APOE ARID4A ARL4A ARL4D ATAT1 ATP6V1F B2M BASP1 BBLN BCHE BCL11A BCL11B BEX1 BEX2 BEX3 BHLHE22 BIRC5 BLCAP BTG1 C1orf54 CALB2 CALM1 CAMKV CASP3 CCN2 CCNB1 CCNB2 CCND1 CCNG1 CD63 CD99 CDC20 CDK1 CELF2 CELF4 CENPF CEP15 CFL1 CKB CKS1B CKS2 CLIC1 CLU CNN3 CNTNAP2 COX7A2 CPE CRABP1 CRABP2 CRMP1 CSRP2 CXADR CXCR4 CYRIA DAPL1 DCX DDX5 DEK DLK1 DNAJB6 DNER DSTN EEF1D EIF3E ELAVL3 ELAVL4 EMX1 ENC1 ENO2 FDFT1 FEZ1 FOXG1 FTL FXYD6 GAP43 GDI1 GNG5 GPM6A GRIA2 GSTA4 GSTP1 GYG1 H2AZ1 H2AZ2 H4C3 HES1 HES4 HES6 HMGB2 HMGCS1 HMGN2 HMGN3 HSP90B1 HSPB1 ID3 IDI1 IFITM2 IFITM3 IGSF21 IMPDH2 JPT1 KPNA2 LGALS1 LMAN1 LMO3 LY6H MAB21L1 MAD2L1 MAP1B MAP1LC3A MAP2 MAPT MARCKSL1 MDK MEST MLLT11 MSMO1 MYL12A MYL6 NAP1L1 NDUFA5 NDUFB11 NEUROD2 NEUROD6 NFIA NFIB NHLH1 NICOL1 NMU NPC2 NPM1 NREP NRN1 NRXN1 NSG2 NUSAP1 OCIAD2 OLFM1 OSTC PABPC1 PAX6 PCBP4 PCDH9 PCLAF PCNA PCSK1N PDE1A PFN1 PKM PLEKHA1 PLPPR1 PODXL2 PPP2R2B PPP3CA PRDX1 PRDX6 PRPH PRSS23 PSAT1 PSME2 PTMS PTN PTPRZ1 PTTG1 QPRT RAB3A RACK1 RBP1 RCN1 RGS16 RHOA RHOC RORB RPAIN RPL10A RPL12 RPL13 RPL13A RPL17 RPL21 RPL23A RPL27A RPL3 RPL35 RPL41 RPL5 RPL6 RPL7 RPL8 RPLP0 RPLP1 RPS10 RPS12 RPS14 RPS15 RPS15A RPS16 RPS18 RPS19 RPS20 RPS23 RPS25 RPS27L RPS3 RPS3A RPS4Y1 RPS6 RPS7 RPS9 RTN1 RTN3 SCG5 SERPINH1 SEZ6L2 SFRP2 SIX6 SLA SLC2A1 SMC4 SNAP25 SNCG SNRPB SOX11 SOX2 SOX4 SPARC SPP1 SQLE STMN1 STMN2 STMN4 SYT1 TAGLN2 TBR1 TCEAL2 TCF4 TERF2IP THRA THSD7A TIMP1 TMEM123 TMEM14C TMEM59L TMSB10 TMSB4X TOP2A TPM2 TRH TRMT112 TSPAN13 TTC3 TTC9B TTR TTYH1 TUBA1A TUBA1B TUBB TUBB2A TUBB2B TUBB4B TYMS UBE2C UCHL1 VAMP2 VIM YBX1 ZFP36L1 ZNF428

Column: mmc4.xlsx-RGC2-gene
Genes (103): ALDOA APOE ATOH7 B2M BCL7A CADM1 CALM2 CASP3 CCN2 CCNB1 CCND1 CDC20 CENPF CHRNA3 CKB CKS1B CLDN5 CLU CNTN2 CRABP1 CRABP2 CXCR4 CYB5A DBN1 DDX5 DLK1 DLL3 EEF1D ELAVL2 FABP7 FGFBP3 GADD45A GAL GAP43 GNG3 GPC2 H3-3A H3-3B HES6 HEY1 HMGB2 HSPB1 ID3 IFITM2 IFITM3 KLHL35 LGALS1 LIMD2 LOXL1 MLLT11 NFIB NKAIN4 NPC2 NPTX2 NSG1 PAX6 PCBP4 PCLAF PKIB POU4F2 PPP1R1A PRDX6 PTMA PTN PTTG1 RBP1 RGS16 RORB RPL41 RPS18 RPS2 RPS27A RTN4 SCG3 SERPINI1 SFRP2 SH3BGRL3 SLC18A2 SNCG SOX11 SOX2 SPARC STMN1 STMN2 STMN4 SVBP TAGLN2 TAGLN3 TMSB10 TMSB4X TOP2A TPD52 TPM1 TPM2 TRH TSPAN7 TTR TTYH1 TUBA1A UBE2C VIM ZFP36L1 ZNF385A

Column: mmc4.xlsx-RPC8-gene
Genes (41): CALB1 CAPSL CENPF CETN2 CFAP126 CFAP144 CFAP276 CFAP90 CIMAP3 CKB CRABP1 CXCL14 DYNLL1 FABP7 GAP43 H4C3 HES6 HOATZ HSPB1 KIF9 KPNA2 MAP1B MLLT11 PCP4 PIERCE1 PSENEN ROPN1L RSPH1 SOX11 SOX4 SPMIP6 STMN2 TOP2A TPBG TPPP3 TRPM3 TTR TUBB TUBB2A TUBB2B UBE2C

Column: mmc4.xlsx-RGC3-gene
Genes (344): ACOT7 ACTR10 ALCAM ANK2 ANP32E AP1S2 AP2M1 APLP1 ARL6IP5 ARPC5 ATAT1 ATP1A3 ATP1B1 ATP6V0B ATP6V0E2 ATP6V1G1 ATP6V1G2 B2M BASP1 BEX1 BEX2 BEX4 BIRC5 BMERB1 C14orf132 CADM1 CALD1 CALM2 CASP3 CCDC184 CCN2 CCNB1 CCNB2 CCND1 CCNI CD99 CDC20 CDC42 CDK1 CDKN2D CELF4 CEND1 CENPF CHGB CKB CKS1B CKS2 CLU CNN3 COX6A1 COX7A2 CRABP1 CRMP1 CXADR CYCS DAAM1 DAPL1 DCX DEK DLK1 DNAJB6 DNER DPYSL2 DPYSL3 DSTN DYNC1H1 DYNC1I2 DYNLRB1 DYNLT1 DYNLT3 EBF1 EDIL3 EEF1A1 EEF1D EIF1B EIF3E EIF4A2 EIF4G2 ELAVL2 ELAVL3 ELAVL4 ENO2 EPS8L1 ETFB FABP7 FAM241B FAR2 FKBP1B FNBP1L FTH1 FXYD6 GABARAPL2 GAP43 GDI1 GET1 GLRX GNAO1 GNG3 GNG5 GSTP1 H2AZ1 H2AZ2 H4C3 HERPUD1 HES1 HES4 HES6 HMGA1 HMGB2 HMGCS1 HMGN2 HMGN3 HNRNPA1 HNRNPC HSPB1 ID3 IFITM2 IFITM3 IGFBP5 INA IRX3 ISL1 ITFG1 JPT1 KIDINS220 KIF3A KIF5C KIFAP3 KLC1 KLF7 L1CAM LGALS1 LMO1 LY6H MAB21L2 MAD2L1 MAP1B MAP1LC3A MAP1LC3B MAP4 MAPT MARCKS MARCKSL1 MDK MEAF6 MEST MGST3 MLLT11 MMD MORF4L1 NAGK NAP1L1 NASP NDFIP1 NDUFA5 NEFM NFIB NHLH2 NICOL1 NPC2 NPM1 NREP NRN1 NSG1 NTM NUSAP1 OCIAD2 ODC1 OLFM1 OSTC PAFAH1B3 PAX6 PCBP4 PCDH9 PCLAF PCMT1 PCNA PCP4 PCSK1N PCSK2 PDIA6 PGM2L1 PHYHIPL PIP4P2 PODXL2 POU6F2 PPP1R17 PPP1R1A PPP2R2B PPP2R5B PRDX5 PRDX6 PRPH PRSS23 PTN PTTG1 RAB1A RAB2A RAB3A RAB6A RAC3 RALYL RBFOX2 RBP1 RGS10 RGS16 RPL10A RPL11 RPL12 RPL13 RPL13A RPL17 RPL18 RPL19 RPL21 RPL22 RPL23 RPL23A RPL24 RPL26 RPL27 RPL27A RPL28 RPL29 RPL3 RPL30 RPL31 RPL32 RPL34 RPL35 RPL35A RPL36 RPL36A RPL37 RPL39 RPL41 RPL5 RPL6 RPL7 RPL7A RPL8 RPL9 RPLP0 RPLP1 RPLP2 RPS10 RPS11 RPS12 RPS14 RPS15 RPS15A RPS16 RPS18 RPS19 RPS2 RPS20 RPS23 RPS24 RPS25 RPS27 RPS27A RPS27L RPS28 RPS3 RPS3A RPS4X RPS6 RPS7 RPS8 RPS9 RPSA RTN1 RTN3 RTN4 RUFY3 RUNX1T1 SARAF SAT1 SCD5 SCG3 SCG5 SCOC SEC11C SERINC1 SEZ6L2 SFRP2 SIX3 SLC17A6 SLC2A1 SMC4 SNAP25 SNCA SNCG SNRPB SNRPE SOX2 SOX4 SPARC SST STMN1 STMN2 STMN4 SV2A SYT1 SYT4 TAGLN3 TBCB TCEAL7 TERF2IP TMEM123 TMEM14A TMEM59L TMSB10 TOP2A TPD52 TPM2 TRAPPC1 TRIM36 TSC22D1 TSPAN13 TSPAN7 TTC3 TTC9B TTR TTYH1 TUBA1A TUBA1B TUBB TUBB2A TUBB2B TYMS UBE2C UCHL1 VAMP2 VDAC3 VIM YWHAB YWHAG YWHAH YWHAQ ZC2HC1A ZFHX3 ZFP36L1 ZNF428

Column: mmc4.xlsx-Photoreceptors-gene
Genes (208): ABHD14A ACAT2 ALDOA ALDOC AMER2 APLP1 ATP1A3 ATP2B1 ATP6V1G1 B2M BIRC5 BSG CALD1 CALM1 CALM2 CARHSP1 CBX5 CCN2 CCNB1 CCNB2 CCND1 CD99 CDC20 CDK1 CENPF CHCHD10 CHGA CHRNA3 CHRNA5 CKS1B CKS2 CNN3 CPE CPLX3 CRABP1 CRX CXCR4 DBI DCT DEK DHRS7 DLK1 DLL3 EEF1B2 EEF1D ELOB ENO2 FABP5 FDFT1 FDPS FEZ1 FILIP1L FTL GABARAPL2 GADD45G GAP43 GLUL GNB3 GPX1 GRINA GSTP1 GUK1 H3-3B H4C3 HES6 HMGA1 HMGB1 HMGB2 HMGB3 HMGCS1 HNRNPA1 HSPB1 ID2 ID3 IFITM2 IFITM3 IFT57 IGFBP5 ISOC1 KPNA2 LDHA LGALS1 LMAN1 LOXL1 LSM5 MAB21L1 MAD2L1 MARCKSL1 MCC MEST MIF MSMO1 MT-ND4 MVP NASP NEFM NEUROD1 NEUROD4 NFIB NME4 NPM1 NRL NSG1 NUDT14 NUSAP1 OCIAD2 OTX2 PAFAH1B3 PAX6 PCBP4 PCLAF PCNA PDC PDE6H PFN1 PGK1 PGRMC2 PHGDH PHLDA1 PIK3R1 PKM PLEKHB1 PNCK POLR2L PPP1R14A PRDM1 PRDX1 PRDX6 PRPH PSAT1 PTN PTTG1 RAN RANBP1 RASD1 RBP4 RCVRN REEP5 REEP6 RHOT1 ROBO2 ROGDI RPL41 RPLP1 RPS18 RPS24 RPS27A RPSA RTN1 RXRG S100A13 S100A6 SCARB2 SCG3 SCP2 SERPINF1 SERPINI2 SEZ6L2 SFRP2 SIX6 SLC38A5 SNRPB SNRPD1 SOX11 SOX2 SOX4 SPARC SPCS1 SPTSSA SQLE SRRM4 SSR4 STC1 STMN1 STRADB SVBP SYP SYT1 SYT4 TBCC THRB TLCD3B TMSB15A TMX1 TOP2A TPI1 TPM1 TPM2 TTR TTYH1 TUBA1A TUBA1B TUBA4A TUBB2A TUBB4B TULP1 TYMS UBE2C UBXN4 UNC119 UQCC2 VIM VTN VXN YWHAH YWHAZ ZFP36L1 ZHX1

Column: mmc4.xlsx-RPC9-gene
Genes (70): ANXA2 B2M CALM1 CDK1 CKB CKS2 CLU CRABP1 CRABP2 CXADR DAPL1 FABP7 GNG3 HES6 HOXA3 HOXA5 HOXB2 HOXB3 HOXB4 HOXB5 HOXB6 HOXB8 HOXC5 HSPB1 IFITM3 IGDCC3 JPT1 LAMP5 LAPTM4A LDHA LGALS1 LHX1 MAB21L1 MARCKSL1 MEIS2 MEST NEFM NOVA1 NREP PAX6 PBX1 PCSK1N PLEKHA1 POU2F2 PRPH PRSS23 PTN PTTG1 RBP1 RND3 RORB SFRP2 SH3BGRL3 SIX6 SKAP2 SNCG SOX4 SPARC STMN2 TAGLN2 TAGLN3 TOP2A TRH TTR TUBA1A TUBB TUBB2B TUBB4B UBE2C ZFHX3

Column: mmc4.xlsx-RPC10-gene
Genes (75): ACTB ARL6IP1 C1orf54 CALM2 CCNB1 CDK1 CENPF CFL1 CKB CRABP1 CRABP2 CRMP1 DAPL1 DCX DDIT4 DLK1 FTL GAP43 GNG3 GPM6A HES6 HMGB1 INA JPT1 KPNA2 MAP1B MARCKSL1 MEST MLLT11 MT-ATP6 MT-CO1 MT-CO3 MT-CYB NEUROD1 NICOL1 NPC2 NSG1 NUSAP1 PAFAH1B3 PCSK1N PRDX6 PRPH PTTG1 RBP1 RPL18 RTN1 RTN4 SFRP2 SLC3A2 SNCG SOX2 SOX4 STMN1 STMN2 STMN4 SYT1 SYT4 TAGLN3 TMSB10 TMSB4X TOP2A TTR TUBA1A TUBA1B TUBB TUBB2A TUBB2B TUBB4B TXNIP UBE2C UCHL1 VIM WSB1 YWHAH YWHAQ

Column: mmc4.xlsx-RPC11-gene
Genes (126): ALDOA ANXA2 APOA1 APOC1 APOE ARL6IP1 BASP1 BLVRB BST2 CA4 CALM2 CENPF CFL1 CKB CLDN6 CRABP1 CRABP2 CRMP1 CYBA DCX DDIT3 DDIT4 DMKN ELAVL2 ELAVL4 EPCAM FABP7 FTL GAP43 GDF15 GNG3 GPC3 GPM6A GSN H3-3A H4C3 HES6 HMGA1 HMGB1 HMGCS1 HSPA5 HSPB1 ID1 ID3 IFITM3 INA JPT1 KPNA2 KRT18 KRT19 KRT8 LDHA LY6E MAP1B MARCKS MARCKSL1 MLLT11 NEUROD1 NICOL1 NNAT NPC2 NSG1 NUSAP1 P4HB PAFAH1B3 PAX6 PCBP4 PCSK1N PERP PRDX6 PRR13 PTMS PTTG1 RBP1 RGS16 RPL12 RPL22L1 RPL24 RPL27A RPL8 RPS12 RPS16 RPS18 RTN1 RTN4 S100A10 S100A11 S100A13 SAT1 SELENOP SERPINH1 SLC2A3 SLC3A2 SNCG SOX11 SOX4 SPINT2 STMN1 STMN2 STMN4 SYT1 SYT4 TAGLN3 TMEM141 TMEM88 TMSB10 TMSB15A TMSB4X TNFRSF12A TOP2A TPBG TPM1 TRMT112 TTR TUBA1A TUBA1B TUBB TUBB2A TUBB2B UBE2C UCHL1 UPP1 VAMP2 WFDC2 YWHAQ ZNF428

Column: mmc4.xlsx-RPC12-gene
Genes (106): ANXA2 APLP1 BCHE BCL11A BEX1 BEX2 BHLHE22 BIRC5 BLCAP CALB2 CAMKV CCN2 CCNB1 CCNB2 CDC20 CDC42 CDK1 CELF2 CELF4 CENPF CKS1B CKS2 CNN3 CNTNAP2 COX7A2 CPE CRABP1 CRABP2 CRMP1 CXADR DLK1 DSTN DYNLL1 FABP7 FEZ1 FXYD6 GAP43 GNG5 GPM6A GRIA2 GSTA4 GSTP1 H2AZ1 H4C3 HES6 HMGB2 HMGN2 HSPB1 ID3 KPNA2 LGALS1 LMO3 LY6H MAD2L1 MAP1B MAP1LC3A MDK MEF2C MEST MLLT11 NDUFA5 NEUROD2 NEUROD6 NFIA NFIB NICOL1 NPC2 NRN1 NSG2 NTS NUSAP1 OLFM1 PCLAF PCSK1N PDE1A PPP3CA PTN PTTG1 RAB3A RPS6 RTN1 SCG5 SNCA SOX2 SOX4 SPARC STMN4 SYT1 TBR1 TERF2IP THRA THSD7A TMEM59L TMSB10 TOP2A TTC3 TTC9B TTR TUBA1A TUBA1B TUBB2A TUBB2B UBE2C UCHL1 VAMP2 VIM

Column: mmc4.xlsx-Interneurons-gene
Genes (24): ANXA2 CALB1 CENPF CKB CKS2 CRABP1 CST3 CXCL14 FABP7 HES6 HMGB2 HMGCS1 HSPB1 ID2 IGFBP7 NSG1 PCP4 PTTG1 SFRP2 TOP2A TPBG TRPM3 TTR UBE2C

Column: mmc4.xlsx-RPC13-gene
Genes (29): ARL6IP1 ATP6V1B1 BIRC5 CALM2 CCNB1 CDC20 CDK1 CENPF CKB CKS1B CKS2 DAPL1 FABP7 H2AZ1 H4C3 HES6 HMGB1 HMGB2 HMGN2 IFITM3 IGFBP5 KPNA2 NUSAP1 PTTG1 STMN2 TOP2A TTR TUBA1B UBE2C

Column: mmc4.xlsx-RPE-gene
Genes (636): ABHD2 ACADVL ACAT2 ACOT7 ACTB ACTG1 ADAMTS1 AGR3 AGTRAP AK1 AKAP14 AKAP9 AKR7A2 ALDOA ANKRD37 ANP32A ANXA1 ANXA11 ANXA2 ANXA6 AP1S1 APLP1 APLP2 APOE APRT ARID5B ARL4A ARL6IP1 ARMC3 ARPC5 ARRDC3 ATP11C ATP5F1D ATP5IF1 ATP6V0E1 ATP6V1F ATRAID B2M B9D1 BCAM BCHE BEX1 BEX3 BLVRB BMP7 BSG BTF3L4 BTG1 BUB3 BZW1 C12orf75 C19orf53 C1orf122 C1orf54 C5orf15 CA2 CALB1 CALM2 CALM3 CALR CAPS CAPSL CARHSP1 CASP3 CBX1 CBX3 CCDC146 CCDC170 CCDC74A CCK CCN2 CCNB2 CCNI CCNO CCT8 CD164 CD59 CD63 CDK2AP2 CDKN1A CDO1 CENPF CENPV CEP15 CETN2 CFAP126 CFAP144 CFAP210 CFAP276 CFAP36 CFAP45 CFAP52 CFAP53 CFAP77 CFAP90 CFDP1 CFI CFL1 CHCHD10 CHCHD5 CHID1 CHPF CIB1 CIBAR2 CIMAP1B CIMAP3 CKB CKS2 CLDN3 CLDN5 CLU CLXN CNN3 COL18A1 COPRS COX14 COX8A CP CRABP1 CRABP2 CRMP1 CRYAA CRYAB CSDE1 CST3 CSTB CTBS CTSL CUTA CXCL14 CYBA CYCS CYSTM1 DAAM1 DAD1 DALRD3 DAPL1 DBI DBN1 DCTN2 DDX18 DDX5 DEK DGCR6 DGCR6L DLK1 DMKN DNAAF4 DNAJB6 DNAJC8 DNALI1 DNPH1 DPCD DPP7 DPY30 DPYSL2 DRC1 DRC9 DYNC1I2 DYNC2LI1 DYNLL1 DYNLRB2 DYNLT2B DYNLT5 ECEL1 EEF1B2 EFHC1 EIF1 EIF1B EIF4A1 EIF4EBP1 EIF5 EIF5A ELAVL2 ELAVL3 ELAVL4 ELOB EMC2 EMX2 ENO1 ENO2 ENY2 EPHX1 ERGIC3 ERH ESD ETFB EVL FABP5 FABP7 FAM216B FAM229B FAM81B FANK1 FBLN1 FBXW9 FDFT1 FEZ1 FGFBP3 FGFR2 FKBP3 FOLR1 FOS FOXJ1 FSTL1 FTH1 FUS FXYD1 FXYD6 G6PC3 GABARAPL2 GAP43 GCHFR GCLM GDI1 GDI2 GET1 GJA1 GMPR GNAI3 GNG3 GNG5 GON7 GPC2 GPC3 GPM6B GPX1 GPX7 GRAMD2B GRN GSTK1 GSTP1 GSTT1 GUK1 GULP1 H2AZ1 H2AZ2 H3-3A H4C3 HDAC2 HES1 HES4 HES6 HIGD2A HMGA1 HMGB1 HMGB2 HMGB3 HMGCS1 HMGN1 HMGN2 HMGN3 HNRNPA0 HNRNPA1 HNRNPA2B1 HNRNPA3 HNRNPC HNRNPDL HNRNPH1 HNRNPH3 HNRNPK HNRNPM HNRNPR HNRNPU HOATZ HP1BP3 HSBP1 HSP90AA1 HSP90B1 HSPB1 HTR2C ID1 ID3 IDH1 IER3 IFI27L1 IFI27L2 IFI6 IFITM3 IFT22 IFT25 IFT43 IFT57 IFTAP IGDCC3 IGFBP2 IGFBP5 IGFBP6 IGFBP7 ILF2 INA ISCU ITM2B JPT1 KCNJ13 KHDRBS1 KIF9 KLC1 KLHDC8B KPNA2 KRT18 KRT8 KTN1 LBR LGALS3BP LGI1 LMAN2 LMNB1 LOXL1 LRATD2 LRPAP1 LRRC23 LRRIQ1 LRTOMT LSM5 LSM7 LUC7L3 MAB21L1 MACROH2A1 MACROH2A2 MAP1B MAP2 MAP9 MARCKS MARCKSL1 MATR3 MCM7 MEIS2 MEST METRN MFAP2 MGARP MICOS13 MITF MLF1 MLLT11 MMP24OS MNS1 MORF4L1 MORN2 MORN5 MPC1 MPC2 MRPS33 MRPS6 MT-ATP6 MT-CO1 MT-CO2 MT-CO3 MT-CYB MT-ND1 MT-ND2 MT-ND3 MT-ND4 MT-ND5 MYL12A NAA20 NAP1L1 NAP1L4 NASP NCAM1 NCBP2 NDUFA1 NDUFAF8 NDUFB5 NDUFC1 NEFM NENF NEUROD1 NFIA NHP2 NKAIN4 NMB NME1 NME5 NONO NPC2 NQO1 NSG1 NUCB2 NUCKS1 NUCLEOLIN NUSAP1 OMG OSCP1 OST4 OTX2 P4HA1 P4HTM PA2G4 PACRG PAFAH1B3 PAIP2 PALMD PARP1 PAX6 PCBD1 PCBP4 PCLAF PCMT1 PCP4 PCSK1N PDLIM5 PEBP1 PERP PFDN2 PFDN4 PFDN5 PGK1 PHACTR2 PHYHIPL PIERCE1 PKM PLD3 PLEKHA1 PLS3 PLTP PMCH PNISR POLR2I POLR2L PPA1 PPDPF PPIA PPIB PPIL6 PPP2R2B PRDX2 PRDX3 PRDX4 PRDX6 PRMT1 PRNP PRPH PRPS1 PSAP PSENEN PSIP1 PSMA4 PSMA7 PTGES3 PTHLH PTMA PTMS PTN PTPRS PTTG1 RAB10 RAB3A RABAC1 RAN RANBP1 RBBP4 RBM3 RBM47 RBM8A RBMX RBP1 RBX1 RCN2 RGS16 RHEB RHOBTB3 RIDA RNPS1 ROMO1 ROPN1L RORB RPA4 RPE65 RPL31 RPL41 RPS28 RSL24D1 RSPH1 RSPH9 RSPO2 RTF1 RTN1 RTN3 RTN4 S100A10 SCG3 SDC2 SELENOM SELENOW SERF2 SERPINF1 SESN3 SET SFPQ SFRP2 SFT2D1 SHISA5 SIL1 SINHCAF SIX6 SLC13A4 SLC16A10 SLC22A17 SLC25A39 SLC2A1 SLC35F5 SLC3A2 SLC9D1 SMARCA4 SMARCB1 SMARCC1 SMARCE1 SMCO4 SMIM30 SNCA SNCG SNRPB SNRPB2 SNRPD1 SNRPF SNX3 SOD1 SON SOX11 SOX2 SOX4 SPA17 SPAG16 SPAG6 SPAG8 SPARC SPATA17 SPATS2L SPCS1 SPEF1 SPINT2 SPMIP6 SPP1 SQLE SRP9 SRSF2 SRSF3 SRSF7 SSBP1 SSR4 STIM2 STMN1 STMN2 STMN4 STOML3 STRAP SULF1 SUMO2 SUPT16H SVBP SYT1 SYT4 TAGLN3 TBCB TCTN1 TEKT1 TEKT2 TERF2IP TIMP1 TIMP3 TM2D1 TM7SF2 TMA7 TMEM147 TMEM14B TMEM14C TMEM179B TMEM205 TMEM230 TMEM256 TMEM59 TMEM88 TMEM97 TMEM98 TMSB10 TMSB15A TMSB4X TNFRSF12A TOMM7 TOP2A TPBG TPD52L1 TPI1 TPM1 TPM3 TPPP3 TRA2B TRPM3 TSC22D1 TSPAN4 TTC3 TTR TTYH1 TUBA1A TUBA1B TUBB TUBB2A TUBB2B TUBB4B TUSC3 TXN U2AF1 UBE2C UBE2E3 UBE2I UBE2N UBE2V2 UBXN11 UQCR10 UQCRB UQCRH UQCRQ VAMP2 VAT1L VBP1 VIM VKORC1 WDR38 WFDC2 WLS WSB1 XRCC5 XRCC6 YBX1 YBX3 YWHAB YWHAE YWHAH YWHAQ YWHAZ ZFP36L2 ZFYVE16 ZMYND10 ZNF428

Column: mmc4.xlsx-RPC14-gene
Genes (113): ACAT2 ACTB ALDOA ANKRD37 ARF4 ARL6IP1 BIRC5 CALM2 CCNB1 CCNB2 CD63 CDC20 CDK1 CDKN1A CENPF CENPV CIB1 CKB CKS1B CRABP1 CRMP1 CRYAB DAD1 DDIT3 DDIT4 DNAJB9 EIF1 EIF4G2 FABP5 FAU FTL GAP43 GDF15 GOLT1B H1-2 H2AZ1 H3-3A H3-3B H4C3 HERPUD1 HES6 HMGB1 HMGB3 HMGN2 HNRNPA1 HNRNPA2B1 HSPA5 HSPB1 JPT1 KDELR2 KPNA2 KRT10 LAPTM4A MAP1B MAP1LC3B MARCKS MARCKSL1 MLLT11 MT-ATP6 MT-CO1 MT-CO2 MT-CO3 MT-CYB NEFM NEU1 NICOL1 NNAT NPC2 NSG1 NUSAP1 P4HA1 P4HB PAFAH1B3 PCLAF PRDX2 PTMS PTN PTTG1 RBP1 RPS16 RPS27 RTN1 SAT1 SELENOK SERP1 SERPINH1 SLC2A1 SLC3A2 SNCG SNU13 SOX11 SOX4 SRSF3 SSR4 STMN1 STMN2 TAGLN3 TMSB10 TMSB15A TMSB4X TOP2A TRMT112 TTR TUBA1A TUBA1B TUBB TUBB2A TUBB2B TUBB4B UBE2C WFDC2 YWHAH YWHAQ

Column: mmc4.xlsx-RPC15-gene
Genes (157): ACTB APLP2 APOE APP ARL4A ASAH1 ATP1B1 ATP6V0E1 ATP6V1C2 B2M BLVRB BTG1 CALM2 CALM3 CCL2 CD164 CD63 CDH6 CDO1 CENPF CENPV CFI CFL1 CKB CLU COL18A1 CPLX3 CRABP1 CRMP1 CRYAB CST3 CSTB CTSD CTSH CYBA CYP1B1 CYSTM1 DCT DCX DIO3 EFNA5 ELN FABP7 FRZB FTH1 FTL GAP43 GJA1 GNB3 GNG11 GNGT1 GPNMB GPX4 GRN GSTP1 H2AZ1 HDAC2 HES1 HES6 HLA-A HLA-B HMGB1 HMGB2 HMGB3 HMGCS1 HMGN2 HSD17B2 HSP90AA1 HSPB1 ID3 IGFBP5 IGFBP7 ITM2B ITM2C JPT1 KPNA2 KRT8 LAPTM4A MAP1B MARCKS MARCKSL1 MDK MFAP2 MITF MLLT11 MT-CO1 NCCRP1 NEFM NET1 NNAT NPC2 NSG1 PLTP PMEL POLR2L PRDX6 PRXL2A PSAT1 PSIP1 PTGDS PTTG1 QPRT RAB38 RANBP1 RBMS1 RGS16 RTN1 RTN4 SDCBP SERPINF1 SESN3 SFRP2 SGK1 SLC2A1 SLC3A2 SNCA SNCG SNRPD1 SOX11 SOX2 SOX4 SPARC SRP9 STMN1 STMN2 STMN4 TAGLN3 TFPI2 TIMP1 TIMP3 TMEFF2 TMEM176B TMEM98 TMSB10 TMSB15A TMSB4X TOMM7 TOP2A TRAPPC2L TRPM1 TRPM3 TTR TTYH1 TUBA1A TUBA1B TUBB TUBB2A TUBB2B TYR TYRP1 UBE2C UCHL1 VIM WNT2B YWHAH YWHAQ ZNF503
